Paper: PMC11949072
Source: Rummagene, which extracts columns of genes from supplementary tables. Genes are given as human symbols even where the study used another organism, and not in the table's order.

Column: jciinsight-10-177545-s285.xlsx-Supp_Fig_6-Unnamed_0
Genes (9): CD68, COL1A1, FOXP3, GZMB, HNF4A, LGR5, PECAM1, SPP1, TBX21
